Paper: PMC5682673
Source: Rummagene, which extracts columns of genes from supplementary tables. Genes are given as human symbols even where the study used another organism, and not in the table's order.

Column: cddis2017508a.nxml--GeneSymbol
Caption: miR-378, three are common to the above four algorithms, including MTSS1L, NEUROD1 and CASPASE-3 (**Table 3**)  Predicted targets of miR-378ANKRD52ARF2ARRDC2BCL2L2CAMK2N1CCDC142CLCN4-2CLOCKCSNK1G1DNAJA2DYRK1AEFNA5FOXG1FRMPD4GPM6BGRB2GRSF1H3F3BKPNA6LASS6MAPK1MPP3MTSS1LNEUROD1NMNAT2NPAS4PAPOLAPDE7BPGRMC1CASPASE-3PSD3SLC2A3SLC9A5SPEGSULF1SYN2TBC1D22ATLK2UGCGVAT1L
Genes (38): CAMK2N1 FOXG1 CERS6 PSD3 GRB2 ARRDC2 NMNAT2 MAPK1 FRMPD4 VAT1L ARF4 PDE7B H3-3B NPAS4 CCDC142 SLC2A3 TLK2 CSNK1G1 DYRK1A SULF1 PGRMC1 MTSS2 PAPOLA EFNA5 UGCG SYN2 GRSF1 CLOCK SLC9A5 ANKRD52 SPEG GPM6B MPP3 KPNA6 DNAJA2 NEUROD1 BCL2L2 TBC1D22A
